Paper: PMC5489688
Gene lists read by software from the paper's tables and supplementary files (Rummagene). Names were converted to human gene symbols, whatever the organism studied; row order is not kept.

Column: ncomms15874.nxml--Unnamed_0
Caption: breast carcinoma28, colon and rectal adenocarcinoma that highly express LncHIFCAR, but not HIF1A mRNA (**Table 2**)  Expression levels of LncHIFCAR and HIF-1α target genes in normal versus cancer obtained from the Oncomine microarray data setsRNALncHIFCARLOXL2PGK1VEGFAGLUT1LDHAHIF1ACITED2
Genes (7): CITED2, HIF1A, LDHA, LOXL2, PGK1, SLC2A1, VEGFA
